Paper: PMC11669715 (part 2 of 2)
Source: Rummagene, which extracts columns of genes from supplementary tables. Genes are given as human symbols even where the study used another organism, and not in the table's order.

Column: Table2.xlsx-GSTM1_negvsGSTM1_pos_deg_all-gene_id
Genes (1282): A2M AAGAB ABAT ABCA6 ABCC8 ABCD2 ABLIM1 ACKR4 ACLY ACSBG2 ACSM5 ACVR1 ACY3 ADAM28 ADAM32 ADAMTS17 ADAMTS4 ADAMTS5 ADAMTSL4 ADAP2 ADCYAP1R1 ADGRB1 ADGRD1 ADGRE1 ADGRG5 ADGRG6 ADGRL3 ADPRHL1 ADRA1D AEBP1 AGA AGL AGR2 AHCYL1 AHNAK AIDA AK1 AK5 AK8 AKAP19 AKAP8 AKAP9 AKR1B10 ALKBH6 ALOX15B ALS2 AMIGO1 AMPD3 ANGPT1 ANGPT2 ANKDD1A ANO2 ANO3 ANO6 ANPEP ANXA1 AP1S3 AP2B1 APBA1 APC2 APCDD1L APOB APOC1 APOL1 AQP3 AQP9 AR ARAP2 ARAP3 ARCN1 ARF4 ARG1 ARG2 ARHGAP25 ARHGAP26 ARHGAP30 ARHGAP36 ARHGAP4 ARHGEF26 ARID5A ARL13B ARL3 ARL5B ARL6 ARMC7 ARPP21 ARSK ART5 ASAH2 ASAP1 ASAP3 ASB2 ASCC1 ASIP ASL ASTN1 ATAD3C ATF7IP2 ATP10D ATP12A ATP1A1 ATP1A2 ATP1B1 ATP1B2 ATP2A1 ATP6AP1 ATP6V0E1 ATP6V1E1 ATRIP ATXN2 ATXN7L2 B3GALT5 B3GNT8 B4GALT5 BAMBI BARX1 BBLN BCAT1 BCL11A BCL2L13 BCL6 BEND5 BEND6 BEST1 BHLHE40 BIN1 BLNK BMERB1 BMF BMP1 BMP2K BOLA2 BPI BPIFB1 BRAF BSCL2 BST1 BTG1 C10orf71 C12orf60 C12orf75 C1QL2 C1orf115 C1orf116 C1orf198 C1orf56 C20orf202 C2CD3 C2orf69 C3orf52 C3orf80 C4BPA C9orf78 CA12 CA13 CA7 CABLES1 CABP1 CABP7 CACNA1A CACNA1B CACNA1D CACNA1S CACNG4 CADPS2 CALCOCO2 CALD1 CALHM6 CALU CAMK1D CAMK1G CAMK2A CAPN14 CAPN2 CAPN5 CAPN9 CARD9 CASP3 CASQ2 CAST CBFA2T3 CBLN1 CCDC126 CCDC141 CCDC158 CCDC170 CCDC177 CCDC18 CCDC184 CCDC27 CCDC40 CCDC47 CCDC74A CCDC74B CCDC85C CCDC88B CCN2 CCND2 CCR1 CCR10 CCR5 CD14 CD209 CD24 CD320 CD33 CD40 CD47 CD84 CDH6 CDK20 CDK5RAP2 CDKN2A CDKN2B CDKN2D CDO1 CDR2 CEACAM1 CEBPA CELSR1 CELSR2 CENATAC CENPS CEP112 CEP164 CEP63 CETN2 CFAP144 CFAP251 CFAP418 CFAP57 CFAP90 CFAP91 CFLAR CGNL1 CHD1L CHD7 CHD9NB CHI3L2 CHLSN CHML CHMP2B CHODL CHPF CHRD CHRDL1 CHRM4 CHRNA6 CHST9 CHUK CIITA CILP CIT CKAP5 CLBA1 CLCC1 CLDN2 CLDN23 CLDN7 CLEC11A CLEC17A CLEC19A CLEC2L CLIC3 CLIC6 CLINT1 CLIP3 CLK4 CLN5 CLN6 CLUL1 CMYA5 CNNM1 CNOT6L CNTD1 COL14A1 COL21A1 COL22A1 COL23A1 COL26A1 COL28A1 COL8A1 COLGALT2 CORIN CORO2B COX19 CP CPA4 CPD CPNE5 CPNE7 CPNE8 CRACDL CREB3L4 CREBZF CRHR1 CRLS1 CRTC1 CRYBA2 CSF1R CSK CSRNP1 CSTF2T CSTPP1 CTDSPL CTTN CUX1 CX3CR1 CXCL1 CXCR2 CXCR3 CXorf49 CYB561D1 CYBB CYP27B1 CYP2C8 CYP2D6 CYTH4 DACH1 DARS2 DBP DCAF1 DCLRE1B DCUN1D3 DDB1 DDX11 DDX20 DDX55 DEF6 DEFB1 DENND11 DENND1C DENND4B DEPTOR DERL3 DHH DHX40 DIO3 DIPK1C DIPK2A DISP1 DKK3 DLG2 DLGAP1 DLGAP3 DMRTC1 DNAH3 DNAJC2 DNM1 DNMT3A DOCK2 DOCK8 DOCK9 DOK5 DPCD DPF3 DPH3 DPP6 DPT DRC10 DRC12 DRD2 DRD4 DRD5 DTX1 DUOX1 DUSP26 DUSP9 DYNC2LI1 EEIG1 EEIG2 EFCAB8 EGFL6 EHBP1 EIF5A2 ELP5 ENAH ENG ENKUR ENPP1 ENTREP2 EPB41L5 EPHA5 EPHB1 EPHB6 ERGIC1 ERICH3 ERMAP ERMN ESPNL ESR1 ESRRG ESYT2 ESYT3 ETNK2 ETV4 EXPH5 EZR F13A1 F2RL2 FA2H FABP5 FABP7 FAM107B FAM13C FAM163B FAM216A FAM220A FAM47E FAM76A FAM78A FAM81A FAM91A1 FAT3 FBXO9 FBXW2 FCRL2 FER1L6 FEZ1 FFAR2 FGF1 FGF18 FGF9 FGR FHDC1 FILIP1 FLNB FLVCR2 FLYWCH1 FOLR3 FOS FOXI2 FOXO6 FOXRED2 FPR2 FRAS1 FRRS1 FRY FSIP1 FST FTCD FTSJ1 FUBP1 FXYD6 FXYD7 FYRD1 G0S2 GAB1 GAL GALNT16 GALNT6 GATA5 GBP1 GCAT GCH1 GCNT1 GCNT2 GDA GDF5 GFRA1 GGT5 GGTA1 GHR GIMAP1 GIMAP4 GIMAP6 GIMAP7 GIMAP8 GIPC2 GJA5 GJB6 GK GLB1L2 GLI1 GLT8D1 GMCL1 GNA13 GNA15 GNAO1 GNAZ GNG2 GNG5 GNPDA2 GOLGA4 GOLGA8Q GOLGB1 GPATCH8 GPHRB GPM6B GPNMB GPR132 GPR146 GPR158 GPR162 GPR171 GPR179 GPR4 GPR62 GPR84 GPRIN2 GPRIN3 GPS2 GPT GPX8 GRAMD4 GREM2 GRHL3 GRIA3 GRIK1 GRIK4 GRIN2C GRIN3B GRK2 GRPEL2 GSG1L GSTA1 GSTM1 GSTM2 GTF2B GTF2IRD2 H1-2 H2AC6 H2BC17 H2BC5 H3C10 H4C8 HACD2 HDC HDLBP HEG1 HEPACAM2 HEPH HEPHL1 HGF HHATL HIC2 HIGD1B HIP1 HIP1R HLA-DMB HLA-DQA2 HLA-DQB2 HLA-F HOXB2 HOXC10 HPR HRC HS3ST3A1 HSD11B1 HSD17B1 HSPA1B HSPA6 HSPB6 HTR1D ICA1 IDE IDH2 IFFO2 IFT56 IFT80 IGF1R IGF2BP1 IGF2BP2 IGFBP1 IGFBP6 IGSF11 IKBIP IL10RA IL12RB2 IL16 IL17RD IL17RE IL18RAP IL1R2 IL33R IL6 INKA1 INMT INPP5D IQCN IQSEC3 IRF2BP1 IRF2BPL IRF8 ISYNA1 ITGA2 ITGA3 ITGA5 ITGAM ITIH3 ITIH5 ITPKA ITSN1 JAKMIP2 JPT1 KALRN KATNAL1 KAZALD1 KCNA3 KCNF1 KCNH1 KCNIP2 KCNIP4 KCNJ15 KCNJ3 KCNK10 KCNK13 KCNQ1 KCNQ5 KCNS1 KCTD16 KCTD6 KDM2B KIAA0930 KIAA2012 KIF1A KIF21B KIF26B KIF5C KIR2DL3 KIT KLF4 KLF8 KLHDC10 KLHDC7A KLHDC7B KLHL2 KLHL30 KLHL36 KRT14 KRT19 KRT6A KYNU L1CAM LAIR1 LAMB1 LAMC2 LATS2 LBX1 LDHC LEF1 LEPR LGR6 LHCGR LHX2 LIN37 LIPC LIPH LMNB1 LMO3 LMTK3 LOC102723475 LOC124900467 LOC124906010 LPAR5 LPAR6 LPIN3 LRG1 LRIG2 LRRC37A LRRC42 LRRC73 LRRC75A LRRC8B LRRFIP2 LRRK1 LRRN4CL LRTM2 LY6E LY86 MAF MAFA MAFF MAL MAMDC2 MAML3 MAOA MAP1LC3C MAP3K12 MAP3K13 MAP3K3 MAP4K1 MAP7D3 MAPK7 MAPK8IP2 MARCHF1 MARCO MARVELD2 MASP1 MAT1A MCM5 MCTP2 MCU MDGA1 MED15 MEDAG MEF2A MEGF8 MEGF9 MEIS3 METTL24 METTL2A MFAP5 MFGE8 MGAM MGARP MGAT3 MGAT5B MID1 MIGA1 MINDY2 MINK1 MKRN2 MKRN3 MLIP MMP19 MMP28 MORN5 MOV10 MPIG6B MPZL2 MRPL15 MRPS6 MS4A2 MSC MSRB3 MTFR1L MTHFR MUC3A MYADM MYBPH MYH9 MYL3 MYO1H MYOCD MYOM1 MYOT NACAD NAV3 NCBP2 NCEH1 NCKAP1L NCKAP5 NCOA6 NCR3LG1 NDEL1 NDUFA5 NECAB2 NEDD4 NEGR1 NEUROG2 NF2 NFAM1 NFATC2 NHLRC1 NISCH NKAP NKX2-5 NLGN3 NLGN4X NLRC5 NMU NNAT NOM1 NOMO3 NOTUM NPEPPS NPHP1 NPIPA9 NPIPB9 NPR3 NPTXR NPW NPY4R NPY4R2 NR1H3 NR2E1 NR2F1 NR2F2 NR5A2 NRCAM NRN1 NRP2 NRROS NRXN1 NSMCE3 NT5DC2 NT5E NTN1 NTN4 NTNG2 NUDT11 NUP188 NUPR1 NUTM2D OAF OBSCN OCRL ODAD4 ODF2 OPN1SW OPRL1 OR3A2 ORM1 OSBPL3 OSMR OTX1 OXTR P2RX6 P2RY10 P2RY12 P2RY13 P2RY6 PADI2 PADI4 PAK3 PALD1 PAMR1 PANK1 PANX2 PAPPA PAPSS2 PATL2 PAWR PBX3 PC PCDH12 PCDHGA4 PCDHGC5 PCED1B PCNX1 PCSK2 PCSK5 PCYT1B PCYT2 PDCD1LG2 PDCD2L PDCD7 PDGFA PDGFRB PDIA5 PDZD11 PEG10 PELI2 PFDN4 PGAP4 PHF20 PHLDB1 PHYHD1 PHYHIPL PIANP PIERCE1 PIERCE2 PIEZO2 PIK3AP1 PIK3C2A PIK3CD PIK3CG PINLYP PITPNA PITX1 PKN2 PKP3 PKP4 PLA2G3 PLBD2 PLCL1 PLD2 PLD4 PLEK PLEKHA7 PLEKHH2 PLOD3 PLS1 PLS3 PLXNA4 PMEL PMP22 PNPO PODNL1 POGLUT1 POLR2J2 POU2AF1 PPBP PPEF1 PPFIBP2 PPM1E PPP1R1C PPP1R3F PPP1R3G PPP4R4 PRAC2 PRCC PRICKLE1 PRKAA1 PRKACB PRKCB PRMT6 PROM1 PROS1 PRPF40B PRRG1 PRRT1 PRRT3 PRSS3 PRTG PRUNE1 PRUNE2 PSMA5 PSMB10 PSMC4 PSMC5 PTAFR PTGDR2 PTGR2 PTGS1 PTPDC1 PTPN12 PTPN20 PTPRG PTPRO PYCR1 PYGO2 QRFPR QSOX2 RAB17 RAB36 RAB3B RAB3C RAB3IP RAB6A RADIL RADX RAI14 RAMACL RAPGEF3 RASD1 RASGEF1C RASGRF1 RASSF10 RASSF2 RBM15 RBMS3 RC3H2 RCL1 RDH16 REEP2 REEP3 RELN REXO2 RFX4 RGMB RGS1 RGS10 RGS2 RGS6 RHBDL2 RHOB RHOBTB1 RIMOC1 RIMS2 RIOX1 RND2 RNF122 RNF175 RPH3A RPP25 RPS6KA5 RRAS2 RRP12 RSF1 RSPH9 RSU1 RTKN2 RTL8C RTN1 RUBCNL RWDD4 RXRA RYBP RYR1 S100A1 S100A12 S100A8 S1PR2 SACK1E SAMD13 SAMD8 SAMHD1 SASS6 SBDS SBSPON SCAMP1 SCARF2 SCG3 SCGN SCIN SCN3A SCYL2 SDC3 SEC31A SEL1L2 SEMA6D SEPTIN10 SEPTIN11 SERPINE1 SERTM2 SETDB1 SF3B4 SFMBT2 SFN SGCG SH3BGR SH3BP1 SH3D19 SH3GL2 SHISA8 SHISA9 SHPK SHROOM3 SHTN1 SIGLEC11 SIT1 SKA2 SKIC3 SKIL SLC12A1 SLC12A6 SLC14A2 SLC16A1 SLC16A10 SLC18A1 SLC22A2 SLC24A3 SLC25A16 SLC25A37 SLC25A44 SLC26A1 SLC27A1 SLC2A1 SLC2A3 SLC2A6 SLC30A4 SLC31A2 SLC34A2 SLC34A3 SLC35F3 SLC36A4 SLC37A3 SLC44A2 SLC46A1 SLC46A2 SLC48A1 SLC4A11 SLC4A9 SLC60A1 SLC6A12 SLC7A4 SLFN12L SLITRK2 SLMAP SMC4 SMC6 SMTNL2 SMURF1 SND1 SNRK SNX15 SNX20 SORT1 SOWAHD SOX5 SOX6 SOX9 SPAG9 SPATA31C2 SPATA6 SPINK5 SPN SPNS2 SPNS3 SPOCK1 SPRED3 SPRY4 SPTBN5 SRGAP2C SRGN SRI SRPK3 SSC5D SSTR5 ST6GALNAC6 STAC2 STAC3 STARD13 STK31 STRIP1 STXBP3 STXBP5L STYXL2 SUCNR1 SUFU SULF1 SULT1A3 SULT1B1 SULT1E1 SULT2B1 SUMF1 SV2B SVOP SWI5 SYCE1 SYK SYNE3 SYP SYT1 SYT6 TAC3 TAF6L TAL1 TBC1D2 TBC1D8B TBCC TCEAL9 TCHH TCTN1 TEAD1 TECPR1 TENM2 TENT5B TEX2 TEX22 TFE3 TFEC TFPI THBS3 THNSL1 THPO THRA THY1 TIAM1 TIMP4 TLE1 TLR7 TM4SF1 TM6SF2 TM9SF3 TMC4 TMC7 TMC8 TMDD1 TMEM106C TMEM121B TMEM151B TMEM158 TMEM184B TMEM191B TMEM220 TMEM248 TMEM255A TMEM266 TMEM271 TMEM39A TMEM39B TMEM41A TMEM43 TMEM45A TMEM74B TMEM86A TMTC2 TNF TNFRSF11A TNFRSF11B TNNI2 TNNT3 TNXB TOM1L1 TOP1 TOP6BL TOR1B TOX TPD52L2 TPPP TPST2 TREM1 TRIM3 TRIM63 TRIM75 TRIM9 TRIO TRIQK TRMT11 TRNP1 TRPM2 TRPV4 TRPV6 TSHZ2 TSKU TSPAN1 TSPAN32 TSPAN8 TSPEAR TSPYL2 TTC29 TULP1 TVP23B TXN UBC UBE2F UCHL1 UGGT2 UGT3A2 UNC45B UQCC5 USH1G USP33 USP47 USP6 VAMP7 VASH1 VAT1 VAV1 VCF2 VENTX VIPR2 VPS45 VWA3B WASL WDFY4 WDR3 WDR41 WDR45 WDR54 WDR77 WFDC3 WFIKKN1 WNT16 WNT4 WNT8A WNT9A WWOX XCR1 XK XKR9 XPNPEP3 YBX2 ZBED4 ZBED8 ZBTB12 ZBTB3 ZBTB7C ZBTB8A ZDHHC8 ZDHHC9 ZEB2 ZFP82 ZFR2 ZIC1 ZIC4 ZKSCAN5 ZMAT3 ZMYND8 ZNF114 ZNF20 ZNF25 ZNF37A ZNF469 ZNF487 ZNF639 ZNF644 ZNF648 ZNF652 ZNF66 ZNF683 ZNF687 ZNF710 ZNF77 ZNF786 ZNF804A ZNF821 ZNRF2 ZSWIM5

Column: Table2.xlsx-GSTM1_negvsGSTM1_pos_deg_all-gene_name
Genes (1286): A2M AAGAB ABAT ABCA6 ABCC8 ABCD2 ABLIM1 ACKR4 ACLY ACSBG2 ACSM5 ACVR1 ACY3 ADAM28 ADAM32 ADAMTS17 ADAMTS4 ADAMTS5 ADAMTSL4 ADAP2 ADCYAP1R1 ADGRB1 ADGRD1 ADGRE1 ADGRG5 ADGRG6 ADGRL3 ADPRHL1 ADRA1D AEBP1 AGA AGL AGR2 AHCYL1 AHNAK AIDA AK1 AK5 AK8 AKAP19 AKAP8 AKAP9 AKR1B10 ALKBH6 ALOX15B ALS2 AMIGO1 AMPD3 ANGPT1 ANGPT2 ANKDD1A ANO2 ANO3 ANO6 ANPEP ANXA1 AP1S3 AP2B1 APBA1 APC2 APCDD1L APOB APOC1 APOL1 AQP3 AQP9 AR ARAP2 ARAP3 ARCN1 ARF4 ARG1 ARG2 ARHGAP25 ARHGAP26 ARHGAP30 ARHGAP36 ARHGAP4 ARHGEF26 ARID5A ARL13B ARL3 ARL5B ARL6 ARMC7 ARPP21 ARSK ART5 ASAH2 ASAP1 ASAP3 ASB2 ASCC1 ASIP ASL ASTN1 ATAD3C ATF7IP2 ATP10D ATP12A ATP1A1 ATP1A2 ATP1B1 ATP1B2 ATP2A1 ATP6AP1 ATP6V0E1 ATP6V1E1 ATRIP ATXN2 ATXN7L2 B3GALT5 B3GNT8 B4GALT5 BAMBI BARX1 BBLN BCAT1 BCL11A BCL2L13 BCL6 BEND5 BEND6 BEST1 BHLHE40 BIN1 BLNK BMERB1 BMF BMP1 BMP2K BOLA2 BPI BPIFB1 BRAF BSCL2 BST1 BTG1 C10orf71 C12orf60 C12orf75 C1QL2 C1orf115 C1orf116 C1orf198 C1orf56 C20orf202 C2CD3 C2orf69 C3orf52 C3orf80 C4BPA C9orf78 CA12 CA13 CA7 CABLES1 CABP1 CABP7 CACNA1A CACNA1B CACNA1D CACNA1S CACNG4 CADPS2 CALCOCO2 CALD1 CALHM6 CALU CAMK1D CAMK1G CAMK2A CAPN14 CAPN2 CAPN5 CAPN9 CARD9 CASP3 CASQ2 CAST CBFA2T3 CBLN1 CCDC126 CCDC141 CCDC158 CCDC170 CCDC177 CCDC18 CCDC184 CCDC27 CCDC40 CCDC47 CCDC74A CCDC74B CCDC85C CCDC88B CCN2 CCND2 CCR1 CCR10 CCR5 CD14 CD209 CD24 CD320 CD33 CD40 CD47 CD84 CDH6 CDK20 CDK5RAP2 CDKN2A CDKN2B CDKN2D CDO1 CDR2 CEACAM1 CEBPA CELSR1 CELSR2 CENATAC CENPS CEP112 CEP164 CEP63 CETN2 CFAP144 CFAP251 CFAP418 CFAP57 CFAP90 CFAP91 CFLAR CGNL1 CHD1L CHD7 CHI3L2 CHLSN CHML CHMP2B CHODL CHPF CHRD CHRDL1 CHRM4 CHRNA6 CHST9 CHUK CIITA CILP CIT CKAP5 CLBA1 CLCC1 CLDN2 CLDN23 CLDN7 CLEC11A CLEC17A CLEC19A CLEC2L CLIC3 CLIC6 CLINT1 CLIP3 CLK4 CLN5 CLN6 CLUL1 CMYA5 CNNM1 CNOT6L CNTD1 COL14A1 COL21A1 COL22A1 COL23A1 COL26A1 COL28A1 COL8A1 COLGALT2 CORIN CORO2B COX19 CP CPA4 CPD CPNE5 CPNE7 CPNE8 CRACDL CREB3L4 CREBZF CRHR1 CRLS1 CRTC1 CRYBA2 CSF1R CSK CSRNP1 CSTF2T CSTPP1 CTDSPL CTTN CUX1 CX3CR1 CXCL1 CXCR2 CXCR3 CXorf49 CYB561D1 CYBB CYP27B1 CYP2C8 CYP2D6 CYTH4 DACH1 DARS2 DBP DCAF1 DCLRE1B DCUN1D3 DDB1 DDX11 DDX20 DDX55 DEF6 DEFB1 DENND11 DENND1C DENND4B DEPTOR DERL3 DHH DHX40 DIO3 DIPK1C DIPK2A DISP1 DKK3 DLG2 DLGAP1 DLGAP3 DMRTC1 DNAH3 DNAJC2 DNM1 DNMT3A DOCK2 DOCK8 DOCK9 DOK5 DPCD DPF3 DPH3 DPP6 DPT DRC10 DRC12 DRD2 DRD4 DRD5 DTX1 DUOX1 DUSP26 DUSP9 DYNC2LI1 EEIG1 EEIG2 EFCAB8 EGFL6 EHBP1 EIF5A2 ELP5 ENAH ENG ENKUR ENPP1 ENTREP2 EPB41L5 EPHA5 EPHB1 EPHB6 ERGIC1 ERICH3 ERMAP ERMN ESPNL ESR1 ESRRG ESYT2 ESYT3 ETNK2 ETV4 EXPH5 EZR F13A1 F2RL2 FA2H FABP5 FABP7 FAM107B FAM13C FAM163B FAM216A FAM220A FAM47E FAM76A FAM78A FAM81A FAM91A1 FAT3 FBXO9 FBXW2 FCRL2 FER1L6 FEZ1 FFAR2 FGF1 FGF18 FGF9 FGR FHDC1 FILIP1 FLNB FLVCR2 FLYWCH1 FOLR3 FOS FOXI2 FOXO6 FOXRED2 FPR2 FRAS1 FRRS1 FRY FSIP1 FST FTCD FTSJ1 FUBP1 FXYD6 FXYD7 FYRD1 G0S2 GAB1 GAL GALNT16 GALNT6 GATA5 GBP1 GCAT GCH1 GCNT1 GCNT2 GDA GDF5 GFRA1 GGT5 GGTA1 GHR GIMAP1 GIMAP4 GIMAP6 GIMAP7 GIMAP8 GIPC2 GJA5 GJB6 GK GLB1L2 GLI1 GLT8D1 GMCL1 GNA13 GNA15 GNAO1 GNAZ GNG2 GNG5 GNPDA2 GOLGA4 GOLGA8Q GOLGB1 GPATCH8 GPHRB GPM6B GPNMB GPR132 GPR146 GPR158 GPR162 GPR171 GPR179 GPR4 GPR62 GPR84 GPRIN2 GPRIN3 GPS2 GPT GPX8 GRAMD4 GREM2 GRHL3 GRIA3 GRIK1 GRIK4 GRIN2C GRIN3B GRK2 GRPEL2 GSG1L GSTA1 GSTM1 GSTM2 GTF2B GTF2IRD2 H1-2 H2AC6 H2BC17 H2BC5 H3C10 H4C8 HACD2 HDC HDLBP HEG1 HEPACAM2 HEPH HEPHL1 HGF HHATL HIC2 HIGD1B HIP1 HIP1R HLA-DMB HLA-DQA2 HLA-DQB2 HLA-F HOXB2 HOXC10 HPR HRC HS3ST3A1 HSD11B1 HSD17B1 HSPA1B HSPA6 HSPB6 HTR1D ICA1 IDE IDH2 IFFO2 IFT56 IFT80 IGF1R IGF2BP1 IGF2BP2 IGFBP1 IGFBP6 IGSF11 IKBIP IL10RA IL12RB2 IL16 IL17RD IL17RE IL18RAP IL1R2 IL33R IL6 INKA1 INMT INPP5D IQCN IQSEC3 IRF2BP1 IRF2BPL IRF8 ISYNA1 ITGA2 ITGA3 ITGA5 ITGAM ITIH3 ITIH5 ITPKA ITSN1 JAKMIP2 JPT1 KALRN KATNAL1 KAZALD1 KCNA3 KCNF1 KCNH1 KCNIP2 KCNIP4 KCNJ15 KCNJ3 KCNK10 KCNK13 KCNQ1 KCNQ5 KCNS1 KCTD16 KCTD6 KDM2B KIAA0930 KIAA2012 KIF1A KIF21B KIF26B KIF5C KIR2DL3 KIT KLF4 KLF8 KLHDC10 KLHDC7A KLHDC7B KLHL2 KLHL30 KLHL36 KRT14 KRT19 KRT6A KYNU L1CAM LAIR1 LAMB1 LAMC2 LATS2 LBX1 LDHC LEF1 LEPR LGR6 LHCGR LHX2 LIN37 LIPC LIPH LMNB1 LMO3 LMTK3 LOC102723475 LPAR5 LPAR6 LPIN3 LRG1 LRIG2 LRRC37A LRRC42 LRRC73 LRRC75A LRRC8B LRRFIP2 LRRK1 LRRN4CL LRTM2 LY6E LY86 MAF MAFA MAFF MAL MAMDC2 MAML3 MAOA MAP1LC3C MAP3K12 MAP3K13 MAP3K3 MAP4K1 MAP7D3 MAPK7 MAPK8IP2 MARCO MARVELD2 MASP1 MAT1A MCM5 MCTP2 MCU MDGA1 MED15 MEDAG MEF2A MEGF8 MEGF9 MEIS3 METTL24 METTL2A MFAP5 MFGE8 MGAM MGARP MGAT3 MGAT5B MID1 MIGA1 MINDY2 MINK1 MKRN2 MKRN3 MLIP MMP19 MMP28 MORN5 MOV10 MPIG6B MPZL2 MRPL15 MRPS6 MS4A2 MSC MSL3B MSRB3 MT-ATP6 MT-ATP8 MT-CO2 MT-CO3 MT-CYB MT-ND2 MT-ND3 MT-ND4 MT-ND4L MTFR1L MTHFR MUC3A MYADM MYBPH MYH9 MYL3 MYO1H MYOCD MYOM1 MYOT NACAD NAV3 NCBP2 NCEH1 NCKAP1L NCKAP5 NCOA6 NCR3LG1 NDEL1 NDUFA5 NECAB2 NEDD4 NEGR1 NEUROG2 NF2 NFAM1 NFATC2 NHLRC1 NISCH NKAP NKX2-5 NLGN3 NLGN4X NLRC5 NMU NNAT NOM1 NOMO2 NOMO3 NOTUM NPEPPS NPHP1 NPIPB9 NPR3 NPTXR NPW NPY4R NPY4R2 NR1H3 NR2E1 NR2F1 NR2F2 NR5A2 NRCAM NRN1 NRP2 NRROS NRXN1 NSMCE3 NT5DC2 NT5E NTN1 NTN4 NTNG2 NUDT11 NUP188 NUPR1 NUTM2D OAF OBSCN OCRL ODAD4 ODF2 OPN1SW OPRL1 OR10AC1 OR3A2 ORM1 OSBPL3 OSMR OTX1 OXTR P2RX6 P2RY10 P2RY12 P2RY13 P2RY6 PADI2 PADI4 PAK3 PALD1 PAMR1 PANK1 PANX2 PAPPA PAPSS2 PATL2 PAWR PBX3 PC PCDH12 PCDHGA4 PCDHGC5 PCED1B PCNX1 PCSK2 PCSK5 PCYT1B PCYT2 PDCD1LG2 PDCD2L PDCD7 PDGFA PDGFRB PDIA5 PDZD11 PEG10 PELI2 PFDN4 PGAP4 PHF20 PHLDB1 PHYHD1 PHYHIPL PIANP PIERCE1 PIERCE2 PIEZO2 PIK3AP1 PIK3C2A PIK3CD PIK3CG PINLYP PITPNA PITX1 PKN2 PKP3 PKP4 PLA2G3 PLBD2 PLCL1 PLD2 PLD4 PLEK PLEKHA7 PLEKHH2 PLOD3 PLS1 PLS3 PLXNA4 PMEL PMP22 PNPO PODNL1 POGLUT1 POLR2J2 POU2AF1 PPBP PPEF1 PPFIBP2 PPM1E PPP1R1C PPP1R3F PPP1R3G PPP4R4 PRAC2 PRCC PRICKLE1 PRKAA1 PRKACB PRKCB PRMT6 PROM1 PROS1 PRPF40B PRRG1 PRRT1 PRRT3 PRSS3 PRTG PRUNE1 PRUNE2 PSMA5 PSMB10 PSMC4 PSMC5 PTAFR PTGDR2 PTGR2 PTGS1 PTPDC1 PTPN12 PTPN20 PTPRG PTPRO PYCR1 PYGO2 QRFPR QSOX2 RAB17 RAB36 RAB3B RAB3C RAB3IP RAB6A RADIL RADX RAI14 RAMACL RAPGEF3 RASD1 RASGEF1C RASGRF1 RASSF10 RASSF2 RBM15 RBMS3 RC3H2 RCL1 RDH16 REEP2 REEP3 RELN REXO2 RFX4 RGMB RGS1 RGS10 RGS2 RGS6 RHBDL2 RHOB RHOBTB1 RIMOC1 RIMS2 RIOX1 RND2 RNF122 RNF175 RPH3A RPP25 RPS6KA5 RRAS2 RRP12 RSF1 RSPH9 RSU1 RTKN2 RTL8C RTN1 RUBCNL RWDD4 RXRA RYBP RYR1 S100A1 S100A12 S100A8 S1PR2 SACK1E SAMD13 SAMD8 SAMHD1 SASS6 SBDS SBSPON SCAMP1 SCARF2 SCG3 SCGN SCIN SCN3A SCYL2 SDC3 SEC31A SEL1L2 SEMA6D SERPINE1 SERTM2 SETDB1 SF3B4 SFMBT2 SFN SGCG SH3BGR SH3BP1 SH3D19 SH3GL2 SHISA8 SHISA9 SHPK SHROOM3 SHTN1 SIGLEC11 SIT1 SKA2 SKIC3 SKIL SLC12A1 SLC12A6 SLC14A2 SLC16A1 SLC16A10 SLC18A1 SLC22A2 SLC24A3 SLC25A16 SLC25A37 SLC25A44 SLC26A1 SLC27A1 SLC2A1 SLC2A3 SLC2A6 SLC30A4 SLC31A2 SLC34A2 SLC34A3 SLC35F3 SLC36A4 SLC37A3 SLC44A2 SLC46A1 SLC46A2 SLC48A1 SLC4A11 SLC4A9 SLC60A1 SLC6A12 SLC7A4 SLFN12L SLITRK2 SLMAP SMC4 SMC6 SMTNL2 SMURF1 SND1 SNRK SNX15 SNX20 SORT1 SOWAHD SOX5 SOX6 SOX9 SPAG9 SPATA31C2 SPATA6 SPINK5 SPN SPNS2 SPNS3 SPOCK1 SPRED3 SPRY4 SPTBN5 SRGAP2C SRGN SRI SRPK3 SSC5D SSTR5 ST6GALNAC6 STAC2 STAC3 STARD13 STK31 STRIP1 STXBP3 STXBP5L SUCNR1 SUFU SULF1 SULT1A3 SULT1B1 SULT1E1 SULT2B1 SUMF1 SV2B SVOP SWI5 SYCE1 SYK SYNE3 SYP SYT1 SYT6 TAC3 TAF6L TAL1 TBC1D2 TBC1D8B TBCC TCEAL9 TCHH TCTN1 TEAD1 TECPR1 TENM2 TENT5B TEX2 TEX22 TFE3 TFEC TFPI THBS3 THNSL1 THPO THRA THY1 TIAM1 TIMP4 TLE1 TLR7 TM4SF1 TM6SF2 TM9SF3 TMC4 TMC6 TMC7 TMC8 TMEM106C TMEM121B TMEM151B TMEM158 TMEM184B TMEM191B TMEM220 TMEM248 TMEM255A TMEM266 TMEM271 TMEM39A TMEM39B TMEM41A TMEM43 TMEM45A TMEM74B TMEM86A TMTC2 TNF TNFRSF11A TNFRSF11B TNNI2 TNNT3 TNXB TOM1L1 TOP1 TOP6BL TOR1B TOX TPD52L2 TPPP TPST2 TREM1 TRIM3 TRIM63 TRIM75 TRIM9 TRIO TRIQK TRMT11 TRNP1 TRPM2 TRPV4 TRPV6 TSHZ2 TSKU TSPAN1 TSPAN32 TSPAN8 TSPEAR TSPYL2 TTC29 TULP1 TVP23B TXN UBC UBE2F UCHL1 UGGT2 UGT3A2 UNC45B UQCC5 USH1G USP33 USP47 USP6 VAMP7 VASH1 VAT1 VAV1 VCF2 VENTX VIPR2 VPS45 VWA3B WASL WDFY4 WDR3 WDR41 WDR45 WDR54 WDR77 WFDC3 WFIKKN1 WNT16 WNT4 WNT8A WNT9A WWOX XCR1 XK XKR9 XPNPEP3 YBX2 ZBED4 ZBED8 ZBTB12 ZBTB3 ZBTB7C ZBTB8A ZDHHC8 ZDHHC9 ZEB2 ZFP82 ZFR2 ZIC1 ZIC4 ZKSCAN5 ZMAT3 ZMYND8 ZNF114 ZNF20 ZNF25 ZNF37A ZNF469 ZNF487 ZNF639 ZNF644 ZNF648 ZNF652 ZNF66 ZNF683 ZNF687 ZNF710 ZNF77 ZNF786 ZNF804A ZNF821 ZNRF2 ZSWIM5
